Source: Rummagene, which extracts columns of genes from supplementary tables. Genes are given as human symbols even where the study used another organism, and not in the table's order.

Genes (7): GAPDH, IPO9, ITGB1, MYL9, PAK1, POU5F1, SRF
Column: EMBJ-38-e101168.nxml--Target_gene
Caption: PAK1ITGB1MYL9GAPDHOCT4SRFIPO9

Paper: PMC6694222
